Paper: PMC9880519 (part 7 of 9)
Gene lists read by software from the paper's tables and supplementary files (Rummagene). Names were converted to human gene symbols, whatever the organism studied; row order is not kept.

Column: PUL2-13-e12191-s003.xlsx-Sheet1-Unnamed_520
Caption: their association with complicated COVID‐19 infection. The endophenotype‐associated genes can be found in File **S3**  Supporting information  Click here for additional data file
Genes (6): CSNK2A3 MERTK POLA2 SMARCAD1 TNFAIP6 TNK1

Column: PUL2-13-e12191-s003.xlsx-Sheet1-Unnamed_521
Caption: their association with complicated COVID‐19 infection. The endophenotype‐associated genes can be found in File **S3**  Supporting information  Click here for additional data file
Genes (6): APPL2 POLD2 POSTN PRKCH PRSS2 TNFSF4

Column: PUL2-13-e12191-s003.xlsx-Sheet1-Unnamed_522
Caption: their association with complicated COVID‐19 infection. The endophenotype‐associated genes can be found in File **S3**  Supporting information  Click here for additional data file
Genes (6): ACHE IGF2BP2 MASP1 NFATC2 POLE2 UCP3

Column: PUL2-13-e12191-s003.xlsx-Sheet1-Unnamed_523
Caption: their association with complicated COVID‐19 infection. The endophenotype‐associated genes can be found in File **S3**  Supporting information  Click here for additional data file
Genes (6): AZU1 C4A FZD5 POLG SLC19A2 TGFB1I1

Column: PUL2-13-e12191-s003.xlsx-Sheet1-Unnamed_524
Caption: their association with complicated COVID‐19 infection. The endophenotype‐associated genes can be found in File **S3**  Supporting information  Click here for additional data file
Genes (6): C4B DOCK8 NRG3 POLE4 POLR3K ROCK1

Column: PUL2-13-e12191-s003.xlsx-Sheet1-Unnamed_525
Caption: their association with complicated COVID‐19 infection. The endophenotype‐associated genes can be found in File **S3**  Supporting information  Click here for additional data file
Genes (6): CD274 ICOSLG IQGAP2 MUC13 POMT2 TRAF5

Column: PUL2-13-e12191-s003.xlsx-Sheet1-Unnamed_526
Caption: their association with complicated COVID‐19 infection. The endophenotype‐associated genes can be found in File **S3**  Supporting information  Click here for additional data file
Genes (6): ADAMTS1 CAV1 CGA NCKIPSD POP5 TET2

Column: PUL2-13-e12191-s003.xlsx-Sheet1-Unnamed_527
Caption: their association with complicated COVID‐19 infection. The endophenotype‐associated genes can be found in File **S3**  Supporting information  Click here for additional data file
Genes (6): CD3D CDKAL1 CHI3L1 HAVCR2 PPARD ZPR1

Column: PUL2-13-e12191-s003.xlsx-Sheet1-Unnamed_528
Caption: their association with complicated COVID‐19 infection. The endophenotype‐associated genes can be found in File **S3**  Supporting information  Click here for additional data file
Genes (6): BANK1 CD74 IFT172 ORAI1 PPAT WDHD1

Column: PUL2-13-e12191-s003.xlsx-Sheet1-Unnamed_529
Caption: their association with complicated COVID‐19 infection. The endophenotype‐associated genes can be found in File **S3**  Supporting information  Click here for additional data file
Genes (6): ADAM15 APOL1 NISCH NTF3 PPIF PPP2R1A

Column: PUL2-13-e12191-s003.xlsx-Sheet1-Unnamed_530
Caption: their association with complicated COVID‐19 infection. The endophenotype‐associated genes can be found in File **S3**  Supporting information  Click here for additional data file
Genes (6): CASP3 HPS5 KIF21A PDAP1 PRC1 THAP12

Column: PUL2-13-e12191-s003.xlsx-Sheet1-Unnamed_531
Caption: their association with complicated COVID‐19 infection. The endophenotype‐associated genes can be found in File **S3**  Supporting information  Click here for additional data file
Genes (6): C1RL F2RL1 HHIP PRKDC PRPS1 VKORC1

Column: PUL2-13-e12191-s003.xlsx-Sheet1-Unnamed_532
Caption: their association with complicated COVID‐19 infection. The endophenotype‐associated genes can be found in File **S3**  Supporting information  Click here for additional data file
Genes (6): A1BG ALDH1A1 MAPK1 NR2E3 PSMD11 PTGES2

Column: PUL2-13-e12191-s003.xlsx-Sheet1-Unnamed_533
Caption: their association with complicated COVID‐19 infection. The endophenotype‐associated genes can be found in File **S3**  Supporting information  Click here for additional data file
Genes (6): ALDH2 BRAP MAPK8 PSME3 TEC THY1

Column: PUL2-13-e12191-s003.xlsx-Sheet1-Unnamed_534
Caption: their association with complicated COVID‐19 infection. The endophenotype‐associated genes can be found in File **S3**  Supporting information  Click here for additional data file
Genes (6): CRHR1 FANCA MAGED1 MAPK11 PSME4 STEAP4

Column: PUL2-13-e12191-s003.xlsx-Sheet1-Unnamed_535
Caption: their association with complicated COVID‐19 infection. The endophenotype‐associated genes can be found in File **S3**  Supporting information  Click here for additional data file
Genes (6): CPB2 ERCC2 MAPK9 PUS1 UBE2V1 VWCE

Column: PUL2-13-e12191-s003.xlsx-Sheet1-Unnamed_536
Caption: their association with complicated COVID‐19 infection. The endophenotype‐associated genes can be found in File **S3**  Supporting information  Click here for additional data file
Genes (6): BAG6 ERCC5 MAPK10 MAPK14 RAD51 TNFRSF18

Column: PUL2-13-e12191-s003.xlsx-Sheet1-Unnamed_537
Caption: their association with complicated COVID‐19 infection. The endophenotype‐associated genes can be found in File **S3**  Supporting information  Click here for additional data file
Genes (6): CCR1 JAM3 MAPK13 NUDT16 RANBP1 TUBB

Column: PUL2-13-e12191-s003.xlsx-Sheet1-Unnamed_538
Caption: their association with complicated COVID‐19 infection. The endophenotype‐associated genes can be found in File **S3**  Supporting information  Click here for additional data file
Genes (6): CNR2 COL1A2 EP300 PRKCQ RB1 RRAS

Column: PUL2-13-e12191-s003.xlsx-Sheet1-Unnamed_539
Caption: their association with complicated COVID‐19 infection. The endophenotype‐associated genes can be found in File **S3**  Supporting information  Click here for additional data file
Genes (6): CFB CHID1 CHRNA7 EDNRA EMX2 RFC2

Column: PUL2-13-e12191-s003.xlsx-Sheet1-Unnamed_540
Caption: their association with complicated COVID‐19 infection. The endophenotype‐associated genes can be found in File **S3**  Supporting information  Click here for additional data file
Genes (6): ADH1C CD300C E2F4 RFC3 S1PR1 SERPINB3

Column: PUL2-13-e12191-s003.xlsx-Sheet1-Unnamed_541
Caption: their association with complicated COVID‐19 infection. The endophenotype‐associated genes can be found in File **S3**  Supporting information  Click here for additional data file
Genes (6): CASP12 CC2D2A IL36G LPAR1 RFC5 RPL23

Column: PUL2-13-e12191-s003.xlsx-Sheet1-Unnamed_542
Caption: their association with complicated COVID‐19 infection. The endophenotype‐associated genes can be found in File **S3**  Supporting information  Click here for additional data file
Genes (6): CCL1 CLU IL37 NOTCH2 PLA2R1 RGS4

Column: PUL2-13-e12191-s003.xlsx-Sheet1-Unnamed_543
Caption: their association with complicated COVID‐19 infection. The endophenotype‐associated genes can be found in File **S3**  Supporting information  Click here for additional data file
Genes (6): ATF6 CCL3 GPRC5B GSTO2 RPL39L STK3

Column: PUL2-13-e12191-s003.xlsx-Sheet1-Unnamed_544
Caption: their association with complicated COVID‐19 infection. The endophenotype‐associated genes can be found in File **S3**  Supporting information  Click here for additional data file
Genes (6): CCL4 CDH13 CERT1 COLEC11 RPP30 SCAP

Column: PUL2-13-e12191-s003.xlsx-Sheet1-Unnamed_545
Caption: their association with complicated COVID‐19 infection. The endophenotype‐associated genes can be found in File **S3**  Supporting information  Click here for additional data file
Genes (6): CCL5 CDK6 MTOR MYH15 PLAC8 RRM1

Column: PUL2-13-e12191-s003.xlsx-Sheet1-Unnamed_546
Caption: their association with complicated COVID‐19 infection. The endophenotype‐associated genes can be found in File **S3**  Supporting information  Click here for additional data file
Genes (6): CCL7 DEFB132 PALLD PGRMC2 RRM2 SLAMF6

Column: PUL2-13-e12191-s003.xlsx-Sheet1-Unnamed_547
Caption: their association with complicated COVID‐19 infection. The endophenotype‐associated genes can be found in File **S3**  Supporting information  Click here for additional data file
Genes (6): AKR1C3 PDXDC1 PSME3 RAD50 RRS1 SCAF1

Column: PUL2-13-e12191-s003.xlsx-Sheet1-Unnamed_548
Caption: their association with complicated COVID‐19 infection. The endophenotype‐associated genes can be found in File **S3**  Supporting information  Click here for additional data file
Genes (6): FSTL4 MAD1L1 PGRMC1 PZP RUVBL1 TREM2

Column: PUL2-13-e12191-s003.xlsx-Sheet1-Unnamed_549
Caption: their association with complicated COVID‐19 infection. The endophenotype‐associated genes can be found in File **S3**  Supporting information  Click here for additional data file
Genes (6): FGR FLT1 IL33 PPP1R13L RAC1 SACS

Column: PUL2-13-e12191-s003.xlsx-Sheet1-Unnamed_550
Caption: their association with complicated COVID‐19 infection. The endophenotype‐associated genes can be found in File **S3**  Supporting information  Click here for additional data file
Genes (6): FCER1A POLR1G RAC2 SCLY TBC1D8 TGFBR3

Column: PUL2-13-e12191-s003.xlsx-Sheet1-Unnamed_551
Caption: their association with complicated COVID‐19 infection. The endophenotype‐associated genes can be found in File **S3**  Supporting information  Click here for additional data file
Genes (6): CAT LDOC1 MS4A2 RAD21 SEC23IP SIRT1

Column: PUL2-13-e12191-s003.xlsx-Sheet1-Unnamed_552
Caption: their association with complicated COVID‐19 infection. The endophenotype‐associated genes can be found in File **S3**  Supporting information  Click here for additional data file
Genes (6): FGF19 FGFR2 KLRD1 RAD23B SH2D1A SLC16A9

Column: PUL2-13-e12191-s003.xlsx-Sheet1-Unnamed_553
Caption: their association with complicated COVID‐19 infection. The endophenotype‐associated genes can be found in File **S3**  Supporting information  Click here for additional data file
Genes (6): ERBB2 LILRA6 MTBP RAD51 SHCBP1 SPATA13

Column: PUL2-13-e12191-s003.xlsx-Sheet1-Unnamed_554
Caption: their association with complicated COVID‐19 infection. The endophenotype‐associated genes can be found in File **S3**  Supporting information  Click here for additional data file
Genes (6): A2M IL21 KCNA5 KIF6 SKP2 SLA

Column: PUL2-13-e12191-s003.xlsx-Sheet1-Unnamed_555
Caption: their association with complicated COVID‐19 infection. The endophenotype‐associated genes can be found in File **S3**  Supporting information  Click here for additional data file
Genes (6): ACE2 CHIT1 ERCC2 FCGR3B SBDS SLC11A2

Column: PUL2-13-e12191-s003.xlsx-Sheet1-Unnamed_556
Caption: their association with complicated COVID‐19 infection. The endophenotype‐associated genes can be found in File **S3**  Supporting information  Click here for additional data file
Genes (6): CCND1 DCLRE1C F13B HSPA1B PHACTR1 SLC19A1

Column: PUL2-13-e12191-s003.xlsx-Sheet1-Unnamed_557
Caption: their association with complicated COVID‐19 infection. The endophenotype‐associated genes can be found in File **S3**  Supporting information  Click here for additional data file
Genes (6): BCL2 FAAH FOLH1 JAK3 SLC1A5 VTN

Column: PUL2-13-e12191-s003.xlsx-Sheet1-Unnamed_558
Caption: their association with complicated COVID‐19 infection. The endophenotype‐associated genes can be found in File **S3**  Supporting information  Click here for additional data file
Genes (6): DNAJC3 FABP4 KLF13 REL SLC25A10 TSPAN15

Column: PUL2-13-e12191-s003.xlsx-Sheet1-Unnamed_559
Caption: their association with complicated COVID‐19 infection. The endophenotype‐associated genes can be found in File **S3**  Supporting information  Click here for additional data file
Genes (6): DSC1 FCAR FPGS ING2 RGS2 SLC25A15

Column: PUL2-13-e12191-s003.xlsx-Sheet1-Unnamed_560
Caption: their association with complicated COVID‐19 infection. The endophenotype‐associated genes can be found in File **S3**  Supporting information  Click here for additional data file
Genes (6): AOC1 AXIN2 DDAH1 FABP2 RNASE3 SLC5A6

Column: PUL2-13-e12191-s003.xlsx-Sheet1-Unnamed_561
Caption: their association with complicated COVID‐19 infection. The endophenotype‐associated genes can be found in File **S3**  Supporting information  Click here for additional data file
Genes (6): AMACR CD86 JMJD1C RNF5 SLCO4A1 SRPK1

Column: PUL2-13-e12191-s003.xlsx-Sheet1-Unnamed_562
Caption: their association with complicated COVID‐19 infection. The endophenotype‐associated genes can be found in File **S3**  Supporting information  Click here for additional data file
Genes (6): CYBB LDOC1 PSMD2 PTPN22 ROCK1 SNAPC5

Column: PUL2-13-e12191-s003.xlsx-Sheet1-Unnamed_563
Caption: their association with complicated COVID‐19 infection. The endophenotype‐associated genes can be found in File **S3**  Supporting information  Click here for additional data file
Genes (6): ACER2 ADRA2A ALAD CADM1 SNRPA1 SRC

Column: PUL2-13-e12191-s003.xlsx-Sheet1-Unnamed_564
Caption: their association with complicated COVID‐19 infection. The endophenotype‐associated genes can be found in File **S3**  Supporting information  Click here for additional data file
Genes (6): APLN CLDN7 CYP24A1 MMRN1 SNRPD1 SRD5A1

Column: PUL2-13-e12191-s003.xlsx-Sheet1-Unnamed_565
Caption: their association with complicated COVID‐19 infection. The endophenotype‐associated genes can be found in File **S3**  Supporting information  Click here for additional data file
Genes (6): CD55 CSMD1 FGFR4 PSMG1 SNRPD3 STAP1

Column: PUL2-13-e12191-s003.xlsx-Sheet1-Unnamed_566
Caption: their association with complicated COVID‐19 infection. The endophenotype‐associated genes can be found in File **S3**  Supporting information  Click here for additional data file
Genes (6): ASTN2 CRK DBH GJB6 SLC26A6 SRM

Column: PUL2-13-e12191-s003.xlsx-Sheet1-Unnamed_567
Caption: their association with complicated COVID‐19 infection. The endophenotype‐associated genes can be found in File **S3**  Supporting information  Click here for additional data file
Genes (6): BMPR2 DMXL2 GLIS3 NFKBIA TFAM TREM1

Column: PUL2-13-e12191-s003.xlsx-Sheet1-Unnamed_568
Caption: their association with complicated COVID‐19 infection. The endophenotype‐associated genes can be found in File **S3**  Supporting information  Click here for additional data file
Genes (6): BMX CXCL8 DDB2 SIRT3 TOE1 UBE2N

Column: PUL2-13-e12191-s003.xlsx-Sheet1-Unnamed_569
Caption: their association with complicated COVID‐19 infection. The endophenotype‐associated genes can be found in File **S3**  Supporting information  Click here for additional data file
Genes (6): GINS1 GSTP1 PTCRA SMN1 TOP3A UBE2K

Column: PUL2-13-e12191-s003.xlsx-Sheet1-Unnamed_570
Caption: their association with complicated COVID‐19 infection. The endophenotype‐associated genes can be found in File **S3**  Supporting information  Click here for additional data file
Genes (6): CD40 DHCR7 GSTT1 SMPD1 TOR3A UBE2D3

Column: PUL2-13-e12191-s003.xlsx-Sheet1-Unnamed_571
Caption: their association with complicated COVID‐19 infection. The endophenotype‐associated genes can be found in File **S3**  Supporting information  Click here for additional data file
Genes (6): CCL13 EDNRB MELK NBN NME7 TPX2

Column: PUL2-13-e12191-s003.xlsx-Sheet1-Unnamed_572
Caption: their association with complicated COVID‐19 infection. The endophenotype‐associated genes can be found in File **S3**  Supporting information  Click here for additional data file
Genes (6): CCL23 CYP2B6 DEFB103A GYPB INCA1 TRIP13

Column: PUL2-13-e12191-s003.xlsx-Sheet1-Unnamed_573
Caption: their association with complicated COVID‐19 infection. The endophenotype‐associated genes can be found in File **S3**  Supporting information  Click here for additional data file
Genes (6): CCL24 GAS6 IL19 PRF1 REG1A TSFM

Column: PUL2-13-e12191-s003.xlsx-Sheet1-Unnamed_574
Caption: their association with complicated COVID‐19 infection. The endophenotype‐associated genes can be found in File **S3**  Supporting information  Click here for additional data file
Genes (6): ATF5 CASP14 CD7 CXCL6 SLC40A1 TUBG1

Column: PUL2-13-e12191-s003.xlsx-Sheet1-Unnamed_575
Caption: their association with complicated COVID‐19 infection. The endophenotype‐associated genes can be found in File **S3**  Supporting information  Click here for additional data file
Genes (6): CXCL5 ERBIN H1-5 IHH RIGI TXNDC5

Column: PUL2-13-e12191-s003.xlsx-Sheet1-Unnamed_576
Caption: their association with complicated COVID‐19 infection. The endophenotype‐associated genes can be found in File **S3**  Supporting information  Click here for additional data file
Genes (6): CBY1 GDF2 GRK5 LAT2 SELE UBE2S

Column: PUL2-13-e12191-s003.xlsx-Sheet1-Unnamed_577
Caption: their association with complicated COVID‐19 infection. The endophenotype‐associated genes can be found in File **S3**  Supporting information  Click here for additional data file
Genes (6): CDH23 FBXO2 GAD2 GP1BB RAB5B UCHL5

Column: PUL2-13-e12191-s003.xlsx-Sheet1-Unnamed_578
Caption: their association with complicated COVID‐19 infection. The endophenotype‐associated genes can be found in File **S3**  Supporting information  Click here for additional data file
Genes (6): APPL1 GP9 MMP25 RAB4B UMPS ZNF503

Column: PUL2-13-e12191-s003.xlsx-Sheet1-Unnamed_579
Caption: their association with complicated COVID‐19 infection. The endophenotype‐associated genes can be found in File **S3**  Supporting information  Click here for additional data file
Genes (6): AICDA BLM CFHR1 CXCL2 SFRP2 USP1

Column: PUL2-13-e12191-s003.xlsx-Sheet1-Unnamed_580
Caption: their association with complicated COVID‐19 infection. The endophenotype‐associated genes can be found in File **S3**  Supporting information  Click here for additional data file
Genes (6): CARD9 GSK3B MYO1G NRG1 TAC1 USP39

Column: PUL2-13-e12191-s003.xlsx-Sheet1-Unnamed_581
Caption: their association with complicated COVID‐19 infection. The endophenotype‐associated genes can be found in File **S3**  Supporting information  Click here for additional data file
Genes (6): CTAG2 GSTA1 IRAK4 SFRP1 VARS2 ZNF580

Column: PUL2-13-e12191-s003.xlsx-Sheet1-Unnamed_582
Caption: their association with complicated COVID‐19 infection. The endophenotype‐associated genes can be found in File **S3**  Supporting information  Click here for additional data file
Genes (6): CDH2 HABP2 HHEX SFRP2 UBR4 VRK1

Column: PUL2-13-e12191-s003.xlsx-Sheet1-Unnamed_583
Caption: their association with complicated COVID‐19 infection. The endophenotype‐associated genes can be found in File **S3**  Supporting information  Click here for additional data file
Genes (6): HBA1 HIF1A SPON2 USP8 WDR12 XPO4

Column: PUL2-13-e12191-s003.xlsx-Sheet1-Unnamed_584
Caption: their association with complicated COVID‐19 infection. The endophenotype‐associated genes can be found in File **S3**  Supporting information  Click here for additional data file
Genes (6): DEFB4A HIVEP1 IRF8 TFRC VEGFA WDR4

Column: PUL2-13-e12191-s003.xlsx-Sheet1-Unnamed_585
Caption: their association with complicated COVID‐19 infection. The endophenotype‐associated genes can be found in File **S3**  Supporting information  Click here for additional data file
Genes (6): CFI GRB14 PGF SURF4 TFAM ZNF500

Column: PUL2-13-e12191-s003.xlsx-Sheet1-Unnamed_586
Caption: their association with complicated COVID‐19 infection. The endophenotype‐associated genes can be found in File **S3**  Supporting information  Click here for additional data file
Genes (6): CMTM6 HTR3A NR3C1 PSEN1 SREBF1 ZWINT

Column: PUL2-13-e12191-s003.xlsx-Sheet1-Unnamed_587
Caption: their association with complicated COVID‐19 infection. The endophenotype‐associated genes can be found in File **S3**  Supporting information  Click here for additional data file
Genes (6): APOA2 BRCA2 CCN4 CD276 ING1 MYLIP

Column: PUL2-13-e12191-s003.xlsx-Sheet1-Unnamed_588
Caption: their association with complicated COVID‐19 infection. The endophenotype‐associated genes can be found in File **S3**  Supporting information  Click here for additional data file
Genes (6): FBXL7 HADHA HK2 HSPA6 STAT2 TNFRSF13C

Column: PUL2-13-e12191-s003.xlsx-Sheet1-Unnamed_589
Caption: their association with complicated COVID‐19 infection. The endophenotype‐associated genes can be found in File **S3**  Supporting information  Click here for additional data file
Genes (6): FUT3 ITGA2B NR1H4 STAT3 USPL1 ZNF395

Column: PUL2-13-e12191-s003.xlsx-Sheet1-Unnamed_590
Caption: their association with complicated COVID‐19 infection. The endophenotype‐associated genes can be found in File **S3**  Supporting information  Click here for additional data file
Genes (6): DAGLB ELOVL2 G6PD INSR PAK2 TCN2

Column: PUL2-13-e12191-s003.xlsx-Sheet1-Unnamed_591
Caption: their association with complicated COVID‐19 infection. The endophenotype‐associated genes can be found in File **S3**  Supporting information  Click here for additional data file
Genes (6): HMGN5 KIF5A PANX1 PRDX4 SLC43A2 STX1A

Column: PUL2-13-e12191-s003.xlsx-Sheet1-Unnamed_592
Caption: their association with complicated COVID‐19 infection. The endophenotype‐associated genes can be found in File **S3**  Supporting information  Click here for additional data file
Genes (6): ALOX12B BTRC FADD HILPDA KCNJ11 TAP1

Column: PUL2-13-e12191-s003.xlsx-Sheet1-Unnamed_593
Caption: their association with complicated COVID‐19 infection. The endophenotype‐associated genes can be found in File **S3**  Supporting information  Click here for additional data file
Genes (5): ALOX15 B4GALT7 NAP1L3 PAK1 TAP2

Column: PUL2-13-e12191-s003.xlsx-Sheet1-Unnamed_594
Caption: their association with complicated COVID‐19 infection. The endophenotype‐associated genes can be found in File **S3**  Supporting information  Click here for additional data file
Genes (6): APP PHGDH PLK2 TBX3 TINAGL1 WNT16

Column: PUL2-13-e12191-s003.xlsx-Sheet1-Unnamed_595
Caption: their association with complicated COVID‐19 infection. The endophenotype‐associated genes can be found in File **S3**  Supporting information  Click here for additional data file
Genes (6): CHRM3 GATA4 IFRD1 MT1G PTGER4 TIMP4

Column: PUL2-13-e12191-s003.xlsx-Sheet1-Unnamed_596
Caption: their association with complicated COVID‐19 infection. The endophenotype‐associated genes can be found in File **S3**  Supporting information  Click here for additional data file
Genes (6): ACVR2A GALNT2 IL7 NKX2-1 PGK1 S100A7

Column: PUL2-13-e12191-s003.xlsx-Sheet1-Unnamed_597
Caption: their association with complicated COVID‐19 infection. The endophenotype‐associated genes can be found in File **S3**  Supporting information  Click here for additional data file
Genes (6): ACVR1C DNM3 IRAK1 KCTD16 LTF TLR1

Column: PUL2-13-e12191-s003.xlsx-Sheet1-Unnamed_598
Caption: their association with complicated COVID‐19 infection. The endophenotype‐associated genes can be found in File **S3**  Supporting information  Click here for additional data file
Genes (6): C3 DAGLA FRMPD4 KIR2DS5 NAT9 RAC1

Column: PUL2-13-e12191-s003.xlsx-Sheet1-Unnamed_599
Caption: their association with complicated COVID‐19 infection. The endophenotype‐associated genes can be found in File **S3**  Supporting information  Click here for additional data file
Genes (6): ANGPTL3 ARG1 CCDC102B MMP2 TESC TRAF1

Column: PUL2-13-e12191-s003.xlsx-Sheet1-Unnamed_600
Caption: their association with complicated COVID‐19 infection. The endophenotype‐associated genes can be found in File **S3**  Supporting information  Click here for additional data file
Genes (6): CCL26 CORO1A KIR2DS3 RBFOX2 STK39 TRAF2

Column: PUL2-13-e12191-s003.xlsx-Sheet1-Unnamed_601
Caption: their association with complicated COVID‐19 infection. The endophenotype‐associated genes can be found in File **S3**  Supporting information  Click here for additional data file
Genes (6): GATA6 GLI2 KIR3DL2 MMP14 SHCBP1 TRAF3

Column: PUL2-13-e12191-s003.xlsx-Sheet1-Unnamed_602
Caption: their association with complicated COVID‐19 infection. The endophenotype‐associated genes can be found in File **S3**  Supporting information  Click here for additional data file
Genes (6): DACH1 GMPR IQGAP1 MAL PFKFB3 TRAF5

Column: PUL2-13-e12191-s003.xlsx-Sheet1-Unnamed_603
Caption: their association with complicated COVID‐19 infection. The endophenotype‐associated genes can be found in File **S3**  Supporting information  Click here for additional data file
Genes (6): BPIFB1 CD46 GNAS NOTCH3 PLG TRAF6

Column: PUL2-13-e12191-s003.xlsx-Sheet1-Unnamed_604
Caption: their association with complicated COVID‐19 infection. The endophenotype‐associated genes can be found in File **S3**  Supporting information  Click here for additional data file
Genes (6): DOK5 GLS2 IFNA2 MALT1 MMP10 TRHR

Column: PUL2-13-e12191-s003.xlsx-Sheet1-Unnamed_605
Caption: their association with complicated COVID‐19 infection. The endophenotype‐associated genes can be found in File **S3**  Supporting information  Click here for additional data file
Genes (6): C5 GYS1 IFNA21 MC3R MTCH2 PINX1

Column: PUL2-13-e12191-s003.xlsx-Sheet1-Unnamed_606
Caption: their association with complicated COVID‐19 infection. The endophenotype‐associated genes can be found in File **S3**  Supporting information  Click here for additional data file
Genes (6): ALOX5 APLN CXCL9 IFNA5 PAX1 TNFRSF1A

Column: PUL2-13-e12191-s003.xlsx-Sheet1-Unnamed_607
Caption: their association with complicated COVID‐19 infection. The endophenotype‐associated genes can be found in File **S3**  Supporting information  Click here for additional data file
Genes (6): GH1 IFNA17 LEP MICA PLA2G4A VIM

Column: PUL2-13-e12191-s003.xlsx-Sheet1-Unnamed_608
Caption: their association with complicated COVID‐19 infection. The endophenotype‐associated genes can be found in File **S3**  Supporting information  Click here for additional data file
Genes (6): GHR IFNB1 MGST1 OXTR RC3H2 WNT5A

Column: PUL2-13-e12191-s003.xlsx-Sheet1-Unnamed_609
Caption: their association with complicated COVID‐19 infection. The endophenotype‐associated genes can be found in File **S3**  Supporting information  Click here for additional data file
Genes (6): AMPD1 ASCL1 RORA SSC5D TMIGD2 XPNPEP1

Column: PUL2-13-e12191-s003.xlsx-Sheet1-Unnamed_610
Caption: their association with complicated COVID‐19 infection. The endophenotype‐associated genes can be found in File **S3**  Supporting information  Click here for additional data file
Genes (6): MEP1A NFKB2 NR2E1 PRKD1 SMIM3 TNFSF4

Column: PUL2-13-e12191-s003.xlsx-Sheet1-Unnamed_611
Caption: their association with complicated COVID‐19 infection. The endophenotype‐associated genes can be found in File **S3**  Supporting information  Click here for additional data file
Genes (6): CD1D LCN2 LRIG1 NFKBIA PDCD1 SFTPA2

Column: PUL2-13-e12191-s003.xlsx-Sheet1-Unnamed_612
Caption: their association with complicated COVID‐19 infection. The endophenotype‐associated genes can be found in File **S3**  Supporting information  Click here for additional data file
Genes (6): GRN LCAT NFKBIB TMC7 TYK2 WNK2
